Paper: PMC12408274
Source: Rummagene, which extracts columns of genes from supplementary tables. Genes are given as human symbols even where the study used another organism, and not in the table's order.

Column: DataSheet3.pdf-3-Gene_symbol
Genes (42): ABHD17A, ADAMTSL5, AK3, APC2, ARL6, ATP8B3, CDC37L1, CDC7, COL8A1, CRYBG3, DAZAP1, DNM1L, FGD4, FGFR4, GABRR3, HFM1, HK3, INSL6, JAK2, KLF16, LYPD8, MBD3, MEX3D, NSD1, ONECUT3, PCSK4, PGBD2, PKP2, RAB24, RCL1, REEP6, REXO1, RIOX2, SCAMP4, SH3BP5L, TCF3, TGFBR3, UIMC1, UNC5A, ZNF346, ZNF672, ZNF692

Column: DataSheet3.pdf-4-CSNK1G2
Genes (44): ACP2, AGBL2, ANGPTL5, ARFGAP2, BTBD2, C1QTNF4, CELF1, CEP126, DDB2, DMXL2, EML5, EXT1, FAM180B, FNBP4, KCNK10, LEO1, LRRN2, LYSMD2, MADD, MAPK6, MDM4, MTCH2, MYBPC3, NDUFS3, NFASC, NR1H3, NUP160, PACSIN3, PIK3C2B, PPP1R15B, PSMC3, PTPMT1, PTPN21, RAPSN, RRP15, SAMD12, SCG3, SLC39A13, SPATA7, SPI1, TGFB2, TMOD2, TMOD3, ZC3H14

Column: DataSheet3.pdf-5-LRRC55
Genes (40): APLNR, ATP1B3, B4GALT6, BAG5, CCL24, CKB, CNOT12, DPYD, DSG2, DTX2, EBF3, EIF5, GABRG3, GLRX3, GRK7, HMG20A, HSPB1, KLC1, MARK3, MDH2, P2RX3, PEAK1, POR, RASA2, RNF125, SLC43A3, SNTG1, SRRM3, SSC4D, SSRP1, STYXL1, TFDP2, TMEM120A, TMEM171, TRAPPC8, TRMT61A, TTR, UNC5C, UPK3B, YWHAG

Column: DataSheet3.pdf-6-ARAP1
Genes (42): AK5, ANGPTL6, ATG16L2, ATG7, CCSER1, CIITA, CLEC16A, DCAF16, DEXI, DNAJB4, FAM184B, FCHSD2, GIPC2, IBSP, KITLG, LAP3, LCORL, MATN4, MEPE, MIGA1, NCAM2, NCAPG, NEXN, P2RY2, P2RY6, PIGT, PRM1, PRM3, RBPJL, SDC4, SHFL, SLPI, SOCS1, STARD10, TAMM41, TMCC1, TP53TG5, TRH, TVP23A, USP33, VGLL4, ZZZ3

Column: DataSheet3.pdf-7-SNORD105
Genes (40): AP1M2, ARHGAP26, ATG4D, BLNK, BTAF1, CC2D2B, CCNJ, CDC37, CDKN2D, CPEB3, DNMT1, DNTT, DOCK2, DPYSL3, EIF3G, ENTPD1, FRMD4B, ICAM1, ICAM4, ICAM5, ILF3, INSYN2B, KEAP1, KRI1, MRPL4, OR4B1, OR4C3, PDE4A, PPP1R3C, PPP2R2B, PTPRJ, S1PR2, S1PR5, SPDL1, STK32A, TCTN3, TMEM171, TNKS2, TYK2, ZNF518A

Column: DataSheet3.pdf-8-MTCL1
Genes (43): ADAM32, ADAM9, ANKRD12, ATP12A, B4GALT5, BOD1L1, COL6A3, CPAP, CRYL1, EEF1AKMT1, FGF9, GJA3, GJB2, GJB6, HTRA4, IFT88, IL17D, KCNB1, LATS2, MICU2, MLPH, MPHOSPH8, NDUFV2, NKX3-2, NRG1, PARP4, PHF21A, PLEKHA2, PRLH, PSPC1, PTGIS, RAB17, RAB28, RNF17, SAP18, SLC9A8, SLITRK1, TACC1, TM2D2, XPO4, ZDHHC20, ZMYM2, ZMYM5

Column: DataSheet3.pdf-9-CREB3L1
Genes (39): ALDH1A3, AMBRA1, ANAPC1, APP, ASB7, ATP5PF, B3GNT4, CERS3, CFAP251, CHRM4, CLIP1, DGKZ, DIABLO, FBLN7, GABPA, GABRG3, HARBI1, HELLS, HPD, JAM2, LGR5, LINS1, LRRC43, LRRK1, MDK, MERTK, MLXIP, MRPL39, PSMD9, SPAG16, TBC1D12, TMEM87B, VPS33A, VWC2L, ZC3H6, ZC3H8, ZCCHC8, ZFC3H1, ZPLD1

Column: DataSheet3.pdf-10-THAP2
Genes (42): ADSS1, AHCY, AKAP8, AKAP8L, AKT1, ASIP, ATOSA, ATP6V0D2, C14orf180, CA2, CA3, CASP14, CEP170B, DYNLRB1, EPHX3, F5, FAABTP, FIRRM, GRM3, HACL2, INF2, ITCH, KIFAP3, METTL18, MYO5A, NOTCH3, ONECUT1, PGLYRP2, PIGU, RAB21, RASAL3, SCYL3, SELE, SELL, SELP, SIVA1, SYDE1, TBC1D15, TEKTL1, TMEM179, WIZ, ZBTB42

Column: DataSheet3.pdf-11-CDCA4
Genes (41): ALOX12, ALOX15, ARRB2, BRF1, BTBD6, CDX2, CRIP1, DOCK5, FLT1, FLT3, GRIP1, GSX1, GTF3A, HACE1, HELB, HELLS, IRAK3, JAG2, LIN28B, LLPH, LNX2, MED11, MTA1, MTIF3, NEFL, NEFM, NUDT14, PACS2, PAN3, PDX1, PELP1, POPDC1, POPDC3, PREP, RASL11A, RNASEK, TBC1D12, TEDC1, TEX22, TMBIM4, USP12

Column: DataSheet3.pdf-12-U6
Genes (42): ACADVL, ACAP1, ACSF3, ANKRD11, APRT, ASGR1, ASGR2, BACC1, BCL6B, CBFA2T3, CDH15, CDT1, CLDN7, CLEC10A, CTDNEP1, DLG4, DVL2, ELP5, ENTREP2, GABARAP, GALNS, GPS2, NEURL4, NLGN2, PABPN1L, PCSK6, PHF23, PIEZO1, PLSCR3, RCN2, SCAPER, SLC16A11, SLC16A13, SLC22A31, SLC2A4, SNRPA1, SPEM1, SPEM2, TARS3, TM2D3, TRAPPC2L, YBX2

Column: DataSheet3.pdf-13-PSTPIP1
Genes (41): ACER1, ALKBH7, ANXA10, B3GALNT1, CD70, CLPP, CRB3, DENND1C, DOCK5, DSC1, DSC2, DSC3, DSG1, DSG3, DSG4, EYA1, FAM171B, GPR108, GTF2F1, ITGAV, KHSRP, NEFL, NEFM, NMD3, PPM1L, PSPN, SLC25A23, SLC25A41, SLC71A2, SLC8A1, SNCA, ST6GAL2, THUMPD2, TMEM171, TMEM178A, TNFSF9, TRIP10, TSPAN3, TUBB4A, ZC3H15, ZSWIM2

Column: DataSheet3.pdf-14-MSC
Genes (14): ASPHD2, BPNT1, CRYBA4, CRYBB1, EPRS1, HPS4, IARS2, RAB3GAP2, SEZ6L, SLC30A10, SRRD, TFIP11, TMEM171, TPST2
